Paper: PMC6189046
Gene lists read by software from the paper's tables and supplementary files (Rummagene). Names were converted to human gene symbols, whatever the organism studied; row order is not kept.

Column: 41467_2018_6646_MOESM5_ESM.xlsx-Sheet1-Secondary_screen_analysis_Data_represents_the_normalized_IL-2_values_for_primary_and_secondary_screen
Caption: primary whole-genome screen, by excluding siRNA knockdowns that significantly diminished APC viability, we identified 10**2**  Supplementary Data 2
Genes (229): ABCC1, ABTB1, ACSL6, ACSS1, ACTN3, ADCK1, AFG1L, AGT, AGTPBP1, AGXT, AHSP, ANXA8, APBA1, ARHGAP22, ARIH1, ARL2BP, ASIC5, ATP1A2, AVEN, B2M, BCL7C, BDKRB1, BPIFB2, BTRC, C1S, CAT, CCKBR, CCL22, CCNC, CCNK, CCT6B, CD5L, CDC25A, CDC45, CENPB, CETN1, CHD4, CHST4, CIC, CLDN1, CLN8, CLSTN2, CNTN1, COL17A1, COMMD5, CTBS, CUL2, CUX2, CYP4B1, DDX6, DGCR2, DNAAF4, DNASE2B, DNM1L, DNMT1, DNMT3L, DOCK2, EEF1G, EIF2B3, EIF2S1, EIF2S2, EIF4ENIF1, ELK3, ELMO1, EPYC, EXOSC7, FADS2, FBXO5, FBXO9, FBXW2, FEV, FGF23, FKBP4, FMN2, FN1, FOXQ1, FUT4, FZD4, GAL3ST1, GFER, GFRA2, GFUS, GLB1, GLRA2, GOSR2, GPR82, GPS1, GRIK5, GRPEL1, GTF2A1, HMGCLL1, HOMER3, IMMT, ISL1, ITGB1BP1, ITGB6, KCNA7, KCNG4, KCNJ4, KCNK12, KCTD4, KLHDC2, LATS2, LIPH, LOXL2, LRAT, LRRC25, MARVELD3, MATN3, MBD2, MECOM, MEP1A, MEP1B, MGAT3, MIP, MKRN3, MMP24, MMP9, MOCS2, MOSPD3, MPPE1, MRPL4, MYC, NCSTN, NF1, NFYC, NID2, NIFK, NPB, NPEPL1, NPPB, NR2E1, NUDT7, NXPH2, OAS3, OLAH, ORMDL3, OTOS, P2RX5, PAIP1, PANK4, PARD6A, PARG, PCDHGC5, PDE6G, PFN3, PGM2L1, PIGO, PLP2, POLE, PRICKLE1, PRIM2, PRSS8, PSAP, PSMC3IP, PSMD7, PTDSS2, PTGER2, PTGER3, RASSF5, RBM15, RDH5, RERE, RGS6, RHOB, RLIM, RNF10, RNF121, RNF133, RNF2, RPL29, RRM2B, SALL4, SCN4A, SESN2, SF3A2, SH2D2A, SH3BGR, SH3BGRL3, SHCBP1, SHOX2, SLC15A4, SLC16A3, SLC30A6, SLC39A7, SLC6A15, SLC71A1, SMYD4, SMYD5, SNAP29, SNRPN, SOD2, SOD3, SP100, STRN4, SUPT16H, SYT14, SYT15, TARS1, TDRD1, TMC6, TMEM121B, TMEM47, TMLHE, TNFRSF17, TNNC2, TOMM22, TOR1AIP2, TRIM10, TRIM13, TRIP13, TSG101, TTC3, TULP1, TULP4, UBE2J2, UBTF, UFD1, USP15, USP28, VAV1, VBP1, VIPR2, VPS11, VPS16, WARS1, WAS, WNT2B, WNT9A
